Paper: PMC5408415
Source: Rummagene, which extracts columns of genes from supplementary tables. Genes are given as human symbols even where the study used another organism, and not in the table's order.

Column: 12967_2017_Article_1187.nxml--Gene_name
Caption: < 0.05 negative association between increased TREM-1 and M2 macrophage markers (CD206, CD163 and IL-**4**)  Correlation between TREM-1 with M1 and M2 macrophage markers in omentum and liver tissuesIncreased TREM-1 (OND-14/16; OD-17/17) association with other genes in omentumsamplesCD68CD86CCR-7iNOSIFNγTNF-αIL-6TREM-2CD206CD163IL-4IL-10MCP-1CCR-2CCR-5Increased TREM-1 (OND-9/16; OD-17/17) association with other genes in liver samples
Genes (14): TREM1, CCR5, CCR7, TREM2, CCR2, CD86, MRC1, IL10, IL6, IL4, CD163, GAPDH, CCL2, CD68

Column: 12967_2017_Article_1187.nxml--Target_genes_expression_in_obese_biopsy_samples_33
Genes (13): CD163, MRC1, CCR7, CCR2, TREM1, IL10, CD68, CCR5, TREM2, CD86, CCL2, IL6, IL4

Column: 12967_2017_Article_1187.nxml--Target_genes_correlation
Genes (12): CCR2, CCL2, IL4, CCR7, IL10, CD163, MRC1, CD86, IL6, CD68, CCR5, TREM2
